Source: Rummagene, which extracts columns of genes from supplementary tables. Genes are given as human symbols even where the study used another organism, and not in the table's order.

Genes (793): AHR AHRR AIRE ALX1 ALX3 ALX4 AP5Z1 AR ARID2 ARID3A ARID3B ARID3C ARID5A ARID5B ARNT ARNT2 ARX ASCL1 ASCL2 ATF1 ATF2 ATF3 ATF4 ATF5 ATF6 ATF6B ATF7 ATOH1 ATOH7 ATOH8 BACH1 BACH2 BARHL1 BARHL2 BARX1 BARX2 BATF BATF3 BBX BCL11A BCL11B BCL6 BCL6B BHLHA15 BHLHE22 BHLHE23 BHLHE40 BHLHE41 BMAL1 BMAL2 BPTF BRCA1 BSX CBFB CDC5L CDX1 CDX2 CDX4 CEBPA CEBPB CEBPD CEBPE CEBPG CEBPZ CENPB CIC CLOCK CPEB1 CREB1 CREB3 CREB3L1 CREB3L2 CREB3L3 CREB3L4 CREB5 CREM CRX CTCF CTCFL CUX1 CUX2 CXXC1 DBP DBX2 DDIT3 DLX1 DLX2 DLX3 DLX4 DLX5 DLX6 DMBX1 DMRT1 DMRT2 DMRT3 DMRTA2 DMRTC2 DNMT1 DPRX DRGX DUX4 DUXA E2F1 E2F2 E2F3 E2F4 E2F5 E2F6 E2F7 E2F8 E4F1 EBF1 EGR1 EGR2 EGR3 EGR4 EHF ELF1 ELF2 ELF3 ELF4 ELF5 ELK1 ELK3 ELK4 EMX1 EMX2 EN1 EN2 ENO1 EOMES EP300 EPAS1 ERF ERG ESR1 ESR2 ESRRA ESRRB ESRRG ESX1 ETS1 ETS2 ETV1 ETV2 ETV3 ETV4 ETV5 ETV6 ETV7 EVX1 EVX2 FERD3L FEV FEZF1 FEZF2 FIGLA FLI1 FOS FOSB FOSL1 FOSL2 FOXA1 FOXA2 FOXA3 FOXB1 FOXB2 FOXC1 FOXC2 FOXD1 FOXD2 FOXD3 FOXD4 FOXD4L1 FOXD4L3 FOXD4L4 FOXD4L5 FOXD4L6 FOXE1 FOXE3 FOXF1 FOXF2 FOXG1 FOXH1 FOXI1 FOXI2 FOXJ1 FOXJ2 FOXJ3 FOXK1 FOXK2 FOXL1 FOXL2 FOXM1 FOXN2 FOXN3 FOXO1 FOXO3 FOXO4 FOXO6 FOXP1 FOXP2 FOXP3 FOXP4 FOXQ1 FOXS1 FUBP1 GABPA GATA1 GATA2 GATA3 GATA4 GATA5 GATA6 GBX1 GBX2 GCM1 GCM2 GFI1 GFI1B GLI1 GLI2 GLI3 GLIS1 GLIS2 GLIS3 GMEB1 GMEB2 GRHL1 GSC GSC2 GSX1 GSX2 HAND1 HAND2 HBP1 HDX HES1 HES2 HES4 HES5 HES7 HESX1 HEY1 HEY2 HEYL HHEX HIC1 HIC2 HIF1A HINFP HIVEP1 HIVEP2 HIVEP3 HLF HLTF HLX HMBOX1 HMG20B HMGA1 HMGA2 HMX1 HMX2 HMX3 HNF1A HNF1B HNF4A HNF4G HOMEZ HOXA1 HOXA11 HOXA13 HOXA2 HOXA3 HOXA4 HOXA5 HOXA6 HOXA7 HOXA9 HOXB1 HOXB13 HOXB2 HOXB3 HOXB4 HOXB5 HOXB6 HOXB7 HOXB8 HOXB9 HOXC10 HOXC11 HOXC12 HOXC13 HOXC5 HOXC6 HOXC8 HOXC9 HOXD1 HOXD10 HOXD11 HOXD12 HOXD13 HOXD3 HOXD4 HOXD8 HOXD9 HSF1 HSF2 HSF4 HSFY1 HSFY2 ID1 ID2 ID3 ID4 IKZF1 IKZF4 INSM1 IRF1 IRF2 IRF3 IRF4 IRF5 IRF6 IRF7 IRF8 IRF9 IRX1 IRX2 IRX3 IRX4 IRX5 IRX6 ISL1 ISL2 ISX JDP2 JUN JUNB JUND KDM2B KLF1 KLF10 KLF11 KLF12 KLF13 KLF14 KLF15 KLF16 KLF2 KLF3 KLF4 KLF5 KLF6 KLF7 KLF8 KLF9 KMT2A LBX1 LBX2 LCOR LEF1 LHX1 LHX2 LHX3 LHX4 LHX5 LHX6 LHX8 LHX9 LIN54 LMO2 LMX1A LMX1B LYL1 MAF MAFA MAFB MAFF MAFG MAFK MAX MAZ MBD2 MECOM MECP2 MEF2A MEF2B MEF2C MEF2D MEIS1 MEIS2 MEIS3 MEOX1 MEOX2 MESP1 MESP2 MGA MITF MIXL1 MLX MLXIP MLXIPL MNT MNX1 MSC MSX1 MSX2 MTF1 MXI1 MYB MYBL1 MYBL2 MYC MYCL MYCN MYF5 MYF6 MYOD1 MYOG MYPOP MYRF MZF1 NAIF1 NANOG NANOGP8 NEUROD1 NEUROD2 NEUROD4 NEUROD6 NEUROG1 NEUROG2 NEUROG3 NFAT5 NFATC1 NFATC2 NFATC3 NFATC4 NFE2 NFE2L1 NFE2L2 NFE2L3 NFIA NFIB NFIC NFIL3 NFIX NFKB1 NFKB2 NFYA NFYB NFYC NHLH1 NHLH2 NKX1-2 NOBOX NOTO NPAS1 NPAS2 NPAS3 NPAS4 NR0B1 NR1D1 NR1D2 NR1H2 NR1H3 NR1H4 NR1I2 NR1I3 NR2C1 NR2C2 NR2E1 NR2E3 NR2F1 NR2F2 NR2F6 NR3C1 NR3C2 NR4A1 NR4A2 NR4A3 NR5A1 NR5A2 NR6A1 NRF1 NRL OLIG1 OLIG2 OLIG3 ONECUT1 ONECUT2 ONECUT3 OSR1 OSR2 OTP OTX1 OTX2 OVOL1 PATZ1 PAX1 PAX2 PAX3 PAX4 PAX5 PAX6 PAX7 PAX8 PAX9 PBX1 PBX2 PBX3 PBX4 PDX1 PGR PHOX2A PHOX2B PITX1 PITX2 PITX3 PKNOX1 PKNOX2 PLAG1 PLAGL1 POU1F1 POU2F1 POU2F2 POU2F3 POU3F1 POU3F2 POU3F3 POU3F4 POU4F1 POU4F2 POU4F3 POU5F1 POU5F1B POU6F1 POU6F2 PPARA PPARD PPARG PRDM1 PRDM16 PRDM4 PROP1 PROX1 PRRX1 PRRX2 PTF1A PURA RARA RARB RARG RAX RAX2 RBPJ REL RELA RELB REST RFX1 RFX2 RFX3 RFX4 RFX5 RFX6 RFX7 RFX8 RHOXF1 RORA RORB RORC RREB1 RUNX1 RUNX2 RUNX3 RXRA RXRB RXRG SCRT1 SCRT2 SCX SHOX SHOX2 SIM1 SIM2 SIX1 SIX2 SIX3 SIX4 SIX5 SIX6 SMAD1 SMAD2 SMAD3 SMAD4 SMAD5 SMAD9 SMARCC1 SMARCC2 SNAI1 SNAI2 SNAI3 SOHLH2 SOX1 SOX10 SOX11 SOX12 SOX13 SOX14 SOX15 SOX17 SOX18 SOX2 SOX21 SOX3 SOX30 SOX4 SOX5 SOX6 SOX7 SOX8 SOX9 SP1 SP2 SP3 SP4 SP5 SP6 SP7 SP8 SP9 SPDEF SPI1 SPIB SPIC SPZ1 SREBF1 SREBF2 SRF SRY STAT1 STAT2 STAT3 STAT4 STAT5A STAT5B STAT6 TAL1 TAL2 TBP TBPL2 TBR1 TBX1 TBX10 TBX15 TBX18 TBX19 TBX2 TBX20 TBX21 TBX22 TBX3 TBX4 TBX5 TBXT TCF12 TCF15 TCF21 TCF23 TCF3 TCF4 TCF7 TCF7L1 TCF7L2 TCFL5 TEAD1 TEAD3 TEAD4 TEF TERF2 TET1 TFAP2A TFAP2B TFAP2C TFAP2D TFAP2E TFAP4 TFCP2 TFCP2L1 TFDP1 TFDP2 TFDP3 TFE3 TFEB TFEC TGIF1 TGIF2 TGIF2LX TGIF2LY THAP1 THAP12 THRA THRB TLX1 TLX2 TLX3 TOPORS TP53 TP63 TP73 TWIST1 TWIST2 UBP1 UNCX USF1 USF2 VAX1 VAX2 VDR VENTX VSX1 VSX2 VTN WT1 XBP1 YBX1 YBX2 YBX3 YY1 YY2 ZBED1 ZBTB1 ZBTB12 ZBTB14 ZBTB18 ZBTB3 ZBTB33 ZBTB4 ZBTB42 ZBTB47 ZBTB49 ZBTB6 ZBTB7A ZBTB7B ZBTB7C ZEB1 ZFHX2 ZFHX3 ZFP42 ZFX ZFY ZHX1 ZIC1 ZIC2 ZIC3 ZIC4 ZIC5 ZKSCAN1 ZKSCAN3 ZKSCAN4 ZNF143 ZNF148 ZNF202 ZNF219 ZNF232 ZNF263 ZNF274 ZNF281 ZNF282 ZNF32 ZNF333 ZNF35 ZNF350 ZNF354C ZNF384 ZNF410 ZNF423 ZNF524 ZNF589 ZNF652 ZNF683 ZNF691 ZNF713 ZNF740 ZNF75A ZNF75D ZNF76 ZNF784 ZSCAN10 ZSCAN16 ZSCAN26 ZSCAN4
Column: 41421_2022_415_MOESM6_ESM.xlsx-CD4_T_cell-gene; 41421_2022_415_MOESM6_ESM.xlsx-NK_NKT_cell-gene; 41421_2022_415_MOESM6_ESM.xlsx-Endothelium_VCAM1--gene; 41421_2022_415_MOESM6_ESM.xlsx-Monocyte-gene; 41421_2022_415_MOESM6_ESM.xlsx-CD8_T_cell-gene; and 7 more
Caption: revealed shared and unique regulatory elements across cell types (Fig. 2d and Supplementary Table **S5**)  Supplementary Table S5

Genes (47): BACH1 BACH2 BARX2 BATF DLX1 FOS FOSB FOSL1 FOSL2 HLX HNF1A HNF1B HNF4A HNF4G HOXA4 HOXB2 HOXB3 HOXB4 HOXB5 HOXB7 HOXC5 ISL1 JDP2 JUN JUNB JUND LHX1 LHX3 LHX5 LMX1B MNX1 NFE2 NFE2L2 NFIB NFIX NOTO OTP POU1F1 POU4F1 POU4F2 POU4F3 POU6F2 RXRB RXRG TF VENTX VTN
Column: 41421_2022_415_MOESM7_ESM.xlsx-Sheet1-Supplementary_Table_S6_49_tumor_specific_TFs
Caption: in tumor cells than in any other cell types (Fig. 2e and Supplementary Table **S6**)  Supplementary Table S6

Genes (648): A2M ABCA1 ABCC5 ABHD12 ABL2 ACP2 ACP5 ACTB ACTR2 ADA2 ADAM28 ADAM9 ADAMDEC1 ADAP2 ADGRE2 AHR AIF1 AKR1A1 AKR1B1 ALCAM ALDH2 ALOX5AP ANPEP ANXA2 ANXA5 AOAH AP1B1 AP1S2 AP2S1 APLP2 APOC1 APOC2 APOE ARHGAP18 ARL4C ARL5A ARL5B ARL6IP1 ARL8B ARPC1B ARPC3 ARPC5 ARRB2 ASAH1 ATF3 ATOX1 ATP13A3 ATP1B1 ATP2B1 ATP2C1 ATP6AP1 ATP6AP2 ATP6V0A1 ATP6V0B ATP6V0C ATP6V0D1 ATP6V0E1 ATP6V1B2 ATP6V1F AXL B3GNT5 BAG3 BASP1 BCAP31 BCAT1 BCL2A1 BHLHE41 BLVRB BMP2K BNIP3L BRI3 C1QA C1QB C1QC C1orf162 C1orf54 C2 C3 C3AR1 C5AR1 C6orf62 CALHM6 CALR CANX CAPG CAPZB CASP1 CAT CCDC88A CCL2 CCL20 CCL3 CCL3L1 CCL4 CCL4L2 CCL8 CCNL1 CCR1 CCRL2 CD14 CD163 CD164 CD209 CD300A CD302 CD4 CD53 CD63 CD68 CD72 CD74 CD81 CD83 CD84 CD86 CD9 CD93 CDKN1A CEBPA CEBPB CEBPD CEP170 CFD CFLAR CHMP1B CIITA CISD2 CKS2 CLEC5A CLEC7A CLTA CMTM6 CNPY3 COLGALT1 COMT CORO1C COXFA4L3 CPEB4 CPM CPVL CREBL2 CREG1 CSF1R CSF2RA CST3 CSTB CTSA CTSB CTSC CTSD CTSH CTSL CTSS CTSZ CXCL1 CXCL10 CXCL16 CXCL2 CXCL3 CXCL8 CYBA CYBB CYFIP1 CYP27A1 CYRIB CYTH4 DAB2 DAPK1 DBI DDX3Y DMXL2 DNAJA4 DNAJB1 DNAJB6 DNASE2 DOCK4 DPP7 DRAM1 DRAM2 DSE DST DUSP1 DUSP2 EBI3 EGR1 EGR2 EGR3 EIF4A3 EIF4E ELL2 EMILIN2 EPB41L2 EPB41L3 EPSTI1 EREG ERO1A ETS2 ETV3 F13A1 FABP5 FBP1 FCER1G FCGR1A FCGR2A FCGR2B FCGR3A FCGRT FCHO2 FERMT3 FEZ2 FGL2 FMNL2 FN1 FNDC3B FNIP2 FOLR2 FOS FOSB FOXO3 FPR1 FPR3 FRMD4A FRMD4B FTH1 FTL FUCA1 FUOM FYB1 G0S2 GAA GABARAP GADD45B GADD45G GAL3ST4 GK GLA GLIPR1 GLUL GM2A GNA13 GNA15 GNAI2 GNB4 GNG10 GNG5 GNPDA1 GNS GPNMB GPR137B GPR155 GPR183 GPR34 GPR84 GPX4 GRB2 GRINA GRN GSTO1 GUSB HAVCR2 HBEGF HCAR2 HCAR3 HCK HCLS1 HERPUD1 HES1 HEXA HEXB HIF1A HLA-DMA HLA-DMB HLA-DOA HLA-DPA1 HLA-DPB1 HLA-DQA1 HLA-DQA2 HLA-DQB1 HLA-DRA HLA-DRB1 HLA-DRB5 HMOX1 HNMT HNRNPU HOMER3 HPSE HS3ST1 HSP90AA1 HSP90AB1 HSPA1A HSPA1B HSPA5 HSPA6 HSPB1 HSPD1 HSPH1 ICAM1 ID2 IDH1 IER2 IER3 IER5 IFI30 IFI6 IFNGR1 IFNGR2 IGF1 IGSF21 IGSF6 IL10 IL10RA IL18 IL1A IL1B IL1RN INSIG1 IQGAP2 IRF8 ITGAV ITGAX ITGB2 ITM2B ITPR2 JUN KCNMA1 KCTD12 KDM6B KLF10 KLF4 KLF6 KYNU LACC1 LACTB LAIR1 LAMP1 LAMP2 LAP3 LAPTM5 LAT2 LCP2 LGALS1 LGALS3 LGALS3BP LGALS9 LGMN LHFPL2 LILRB1 LILRB2 LILRB3 LILRB4 LILRB5 LIMS1 LIPA LITAF LPAR6 LPCAT2 LRP1 LRRC25 LST1 LTC4S LY86 LY96 LYN LYZ M6PR MACROH2A1 MAF MAFB MAFF MAN2B1 MANBA MAP1LC3B MAP3K8 MARCHF1 MARCKS MARCO MCL1 MCOLN1 ME1 MEF2A MERTK MFSD1 MFSD12 MGAT1 MGAT4A MGST2 MID1IP1 MKNK1 MMP19 MMP9 MNDA MPEG1 MPP1 MRC1 MS4A4A MS4A6A MS4A7 MSR1 MT-CO2 MT-CO3 MT-ND1 MT-ND3 MXD1 MYO9B NABP1 NAGA NAGK NAIP NAMPT NANS NCEH1 NCF1 NCF2 NCF4 NCKAP1L NCOA4 NEU1 NFE2L2 NFKB1 NFKBIA NFKBID NFKBIE NFKBIZ NINJ1 NLRP3 NPC2 NPL NQO2 NR4A1 NR4A2 NR4A3 NRIP1 NRP1 NRP2 NUP214 NUPR1 OAZ1 OGFRL1 OLFML3 OLR1 OSM OTOA OTUD1 P2RX4 P2RY13 P4HA1 PABPC4 PCBP1 PDE4B PDE4DIP PDK4 PDXK PFKFB3 PHACTR1 PHLDA1 PHLDA2 PIK3AP1 PILRA PLA2G15 PLA2G7 PLAU PLAUR PLBD1 PLD3 PLD4 PLEK PLEKHB2 PLEKHO1 PLIN2 PLSCR1 PLTP PLXDC2 PMP22 PNRC1 PPIF PPP1R15A PPP1R15B PPT1 PRDM1 PRDX1 PRNP PSAP PTAFR PTGER4 PTGS2 PTPRE PYCARD QKI RAB20 RAB31 RAB32 RAB5C RAB7A RAC1 RAP2B RASGEF1B RASSF4 RB1 RBM47 RETN RGL1 RGS1 RGS10 RGS2 RHOA RHOB RHOG RHOQ RIPK2 RNASE1 RNASE6 RNASEK RNASET2 RNF13 RNF130 RNF149 RPN2 RTN4 RUNX1 S100A11 SAMHD1 SAT1 SATB1 SCAMP2 SCARB2 SCD SCN1B SCO2 SCPEP1 SDC2 SDC3 SDCBP SDS SDSL SELENOP SERPINB9 SERPINF1 SERPING1 SGK1 SH2B3 SH3BGRL SHTN1 SIGLEC1 SIGLEC10 SIRPA SKAP2 SLAMF8 SLC11A1 SLC15A3 SLC16A10 SLC16A3 SLC1A3 SLC31A2 SLC3A2 SLC40A1 SLC43A2 SLC4A7 SLC7A7 SLC7A8 SLC8A1 SLCO2B1 SMCO4 SMS SNAPC1 SNX10 SNX2 SNX6 SOD2 SPI1 SPP1 SPRED1 SQSTM1 SRGN ST14 ST3GAL6 STAB1 STX11 STX4 SYK SYNGR2 TAGAP TANK TASL TBXAS1 TCOF1 TENT5A TFEC TFRC TGFBI TGIF1 THBD THBS1 THEMIS2 TIMP1 TIMP2 TIPARP TLR1 TLR2 TLR4 TMBIM4 TMBIM6 TMEM107 TMEM14C TMEM176B TMEM37 TMEM70 TMSB4X TNF TNFAIP2 TNFSF13 TNFSF13B TPP1 TPT1 TRA2B TREM1 TREM2 TRIB1 TSPAN33 TSPAN4 TTYH3 TUBA1B TYMP TYROBP UBC UBE2D3 UCP2 UNC93B1 USF2 VAMP8 VCAN VEGFA VMO1 VSIG4 WDR45B WSB1 YBX1 YWHAH ZEB2 ZFAND2A ZFAND5 ZFHX3 ZFP36 ZFP36L1 ZFYVE16 ZNF267 ZNF331 ZNF385A ZSWIM6
Column: 41421_2022_415_MOESM4_ESM.xlsx-Macrophage-gene
Caption: 15 cell types in the scRNA-seq dataset (Fig. 1b, c and Supplementary Tables S2, **S3**)  Supplementary Table S3

Genes (261): AAK1 ACAP1 ANKRD12 ANXA1 APRT AQP3 ARHGAP15 ARHGEF1 ARL4C BCL11B BICDL1 BIRC3 BTG1 BTG2 C9orf78 CALM1 CAMK4 CCR7 CD2 CD28 CD3D CD3E CD3G CD40LG CD44 CD48 CD5 CD52 CD6 CD69 CD7 CD96 CDC14A CDC42SE2 CHD2 CIB1 CITED2 CLEC2D CNOT6L COMMD6 CORO1A CREM CRIP1 CXCR4 CYLD CYTIP DDIT4 DDX24 DDX3X DNAJA1 DNAJB1 EEF1A1 EEF1B2 EEF1D EEF1G EEIG1 EMB EML4 EPB41 EVL EZR FAM107B FAM177A1 FAU FLT3LG FNBP1 FUS FXYD5 FYB1 FYN G3BP2 GATA3 GIMAP7 GPBP1 GPR171 GPSM3 GSPT1 GSTK1 GZMM HINT1 HNRNPA1 HNRNPUL1 HSPA8 ICAM3 ICOS IDS IFITM1 IKZF1 IL2RG IL32 IL7R INTS6 ISG20 ITM2A JUN JUND KLF6 KLRB1 KMT2E LAT LCK LDHB LEPROTL1 LIMD2 LIME1 LMNA LTB LYAR MAL MBNL1 MCUB MGAT4A MYADM MZT2A NCOR2 NKTR NOP53 NSD3 NSMCE3 OCIAD2 ODF2L OXNAD1 P2RY10 PABPC1 PARP8 PAXX PBXIP1 PDCD4 PDE4D PIK3IP1 PIK3R1 PLK3 PLP2 PPP2R5C PRRC2C PTGER4 PTPRC RAPGEF6 RBM39 RCAN3 RESF1 RGCC RHOH RNF125 RNF213 RORA RPL10 RPL10A RPL11 RPL12 RPL13 RPL13A RPL14 RPL17 RPL18 RPL18A RPL19 RPL21 RPL22 RPL23A RPL24 RPL26 RPL27 RPL27A RPL28 RPL29 RPL3 RPL30 RPL31 RPL32 RPL34 RPL35 RPL35A RPL36 RPL36A RPL36AL RPL37 RPL38 RPL39 RPL4 RPL41 RPL5 RPL6 RPL7A RPL8 RPL9 RPLP0 RPLP1 RPLP2 RPS10 RPS12 RPS13 RPS14 RPS15 RPS15A RPS16 RPS18 RPS19 RPS2 RPS20 RPS21 RPS23 RPS25 RPS26 RPS27 RPS27A RPS28 RPS29 RPS3 RPS3A RPS4X RPS5 RPS6 RPS7 RPS8 RPS9 RPSA RSRP1 S100A4 SARAF SEPTIN1 SEPTIN6 SF1 SLC38A1 SMAD7 SMCHD1 SOCS1 SPOCK2 SRRM1 SRSF2 SRSF5 SRSF7 STAT4 STK17A STK17B STK4 SYNE2 TBC1D10C TC2N TCF7 TENT5C TGFB1 TLE4 TLE5 TMA7 TMEM238 TNFAIP3 TNFRSF25 TOMM7 TPT1 TRAT1 TSC22D3 TSPYL2 TTC39C TUBA4A UBE2S YIPF5 YME1L1 YPEL5 ZC3HAV1 ZFP36L2
Column: 41421_2022_415_MOESM4_ESM.xlsx-CD4_T_cell-gene
Caption: 15 cell types in the scRNA-seq dataset (Fig. 1b, c and Supplementary Tables S2, **S3**)  Supplementary Table S3

Genes (349): AAK1 ABHD17A ACAP1 ACTG1 ADAM8 ADGRE5 ADGRG1 AKNA AMD1 ANXA1 ANXA2R AOAH APBB1IP APMAP APOBEC3G APOL6 ARF6 ARHGAP30 ARHGAP9 ARHGDIB ARHGEF1 ARID4B ARL4C ARPC2 ARPC5L ATM ATP1B3 AUTS2 B2M BIN2 BPGM BRD2 BTG1 C12orf75 C16orf54 C1orf21 C9orf78 CACYBP CALM1 CASP8 CCDC88C CCL4 CCL5 CCND2 CCND3 CCNH CD160 CD2 CD247 CD300A CD3D CD3E CD3G CD47 CD48 CD52 CD53 CD69 CD7 CD8A CD96 CD99 CDC42 CDC42SE1 CDC42SE2 CDKN2D CELF2 CEMIP2 CEP78 CFL1 CHST12 CIB1 CLEC2B CLEC2D CLIC3 CMC1 CNOT2 CNOT6L CORO1A CREM CRIP1 CST7 CTSW CX3CR1 CXCR4 CYBA CYRIB CYTIP DDIT4 DDX24 DHX36 DIAPH1 DNAJB6 DOK2 DTHD1 DUSP2 EBP EEF1D EFHD2 EIF3G EMP3 EPC1 EVL FAM177A1 FASLG FCGR3A FCRL6 FGFBP2 FKBP11 FLNA FMNL1 FNBP1 FUS FYN GIMAP7 GNG2 GNLY GNPTAB GPBP1 GPR65 GPSM3 GTF3C1 GZMA GZMB GZMH GZMM H2AZ1 HCST HLA-A HLA-B HLA-C HLA-E HLA-F HMGB2 HNRNPA1 HNRNPDL HOPX HSP90AA1 HSPA6 HSPA8 HSPE1 ICAM3 ID2 IDI1 IDS IFITM1 IFITM2 IFNG IKZF3 IL2RB IL2RG IL32 IQGAP2 IRF1 ISCA1 ISG20 ITGAL ITGB2 ITGB7 JAK1 JMJD6 JUND KLF13 KLF2 KLF3 KLRB1 KLRC1 KLRC2 KLRC3 KLRD1 KLRF1 KLRG1 KLRK1 KMT2E KRT86 LAIR2 LAT LCK LCP1 LDHA LEPROTL1 LIMD2 LIME1 LITAF LSP1 LYAR MAGOH MAPRE2 MATK MAZ MBNL1 MBP MED10 METRNL MLLT6 MSN MXD4 MYBL1 MYL12A MYO1F MYOM2 NCR3 NHERF1 NKG7 NSD3 NSMCE3 NUCLEOLIN OASL ORAI1 ORMDL1 OSTF1 OTULIN PAXX PFN1 PIK3R1 PIP4K2A PLAAT4 PLAC8 PLEKHF1 PMAIP1 PNN PPP1R18 PPP2R5C PRF1 PRKCH PRPF38B PRR5 PRRC2C PSMB9 PSME1 PTGDR PTPN22 PTPN4 PTPN7 PTPRC PYHIN1 RAB29 RAB5IF RAB8B RAC2 RAP1B RASA3 RASAL3 RASSF1 RBM38 RBM39 RBM8A REL RHOF RIPOR2 RNF125 RNF126 RNF166 RNF213 RORA RPL14 RPL23A RPL3 RPL36AL RPS10 RPS15A RPS19 RPS21 RPS26 RPS27 RPS27A RPS29 RPS3 RPSA RSRP1 RUNX3 S100A4 S1PR5 SAMD3 SAP18 SELENOK SEPTIN7 SERTAD1 SH2D1B SH2D2A SH3BGRL3 SIGIRR SKAP1 SLA SLA2 SLC15A4 SLC38A1 SLC7A5 SMAD7 SNRPB SPN SPON2 SRRM1 SRRM2 SRSF2 SRSF3 SRSF5 SSBP4 SSR2 STAT4 STK10 STK17A STK17B STK4 SUB1 SUN2 SYNE1 SYNE2 SYNGR1 SYTL1 SYTL3 TAF7 TBC1D10C TBX21 TCF25 TENT5C TFDP2 TGFB1 TGFBR3 TIGIT TLE4 TLE5 TMA7 TMSB4X TNFAIP3 TNFSF14 TPST2 TRAF3IP3 TRAPPC10 TRIR TSC22D3 TSEN54 TTC38 TUBA4A TXK UAP1 UBB UBE2S VAMP2 VPS37B WIPF1 XCL1 XCL2 YPEL5 YWHAZ ZAP70 ZBTB1 ZEB2 ZFP36L2
Column: 41421_2022_415_MOESM4_ESM.xlsx-NK_NKT_cell-gene
Caption: 15 cell types in the scRNA-seq dataset (Fig. 1b, c and Supplementary Tables S2, **S3**)  Supplementary Table S3

Genes (718): A2M A4GALT ABCG2 ABL2 ACE ACKR3 ACTN4 ACVRL1 ADAM10 ADAM15 ADAMTS1 ADAMTS4 ADAMTS5 ADAMTS9 ADAMTSL2 ADARB1 ADCY4 ADGRF5 ADGRG1 ADGRL2 ADGRL4 ADM AFAP1L1 AFDN AGRN AKT3 ALPK3 AMOTL1 ANGPT2 ANGPTL2 ANXA2 APBB2 APLN APLNR APLP2 APOLD1 APP AQP1 ARAP3 ARC ARGLU1 ARHGAP18 ARHGAP23 ARHGAP29 ARHGAP31 ARHGAP5 ARHGEF10 ARHGEF12 ARHGEF15 ARL15 ARL2 ARRDC3 ASAP1 ASAP2 ATN1 ATOX1 ATRX BAZ2B BCAM BCAP29 BCAR1 BCL6B BEX3 BEX5 BHLHE40 BMPR2 BOC BTBD3 BTNL9 C11orf96 C2CD4B C5orf24 CA2 CALCRL CALM1 CALR CALU CAMSAP2 CANX CARHSP1 CASKIN2 CAV1 CAV2 CAVIN1 CAVIN2 CAVIN3 CCDC50 CCDC85B CCL14 CCM2L CCN1 CCN2 CCND1 CCPG1 CD151 CD200 CD34 CD40 CD46 CD59 CD81 CD93 CDC37 CDC42BPA CDC42BPB CDC42EP1 CDC42EP5 CDC50A CDH13 CDH5 CDK2AP1 CDKN1C CEACAM1 CEP68 CFAP20 CHMP3 CHRM3 CITED4 CLDN5 CLEC14A CLEC3B CLIC4 CLSTN1 CMTM8 CNN3 COL15A1 COL18A1 COL21A1 COL4A1 COL4A2 COX7A1 CPLX1 CPM CPNE2 CPNE5 CRIM1 CRIP2 CRK CRYBG3 CSGALNACT1 CSNK1A1 CSNK1E CTNNA1 CTNNB1 CTNND1 CTTN CTTNBP2NL CX3CL1 CXCL12 CYB5R3 CYYR1 DAB2 DAD1 DCHS1 DENND11 DEPP1 DGKD DGKE DGKH DHRS3 DIPK1B DIPK2B DLC1 DLL1 DLL4 DNASE1L3 DOCK1 DOCK4 DOCK6 DOCK9 DPYSL2 DPYSL3 DUSP5 DUSP6 DYNC1LI2 DYNLL1 DYSF ECE1 ECSCR EDNRB EFCAB14 EFNA1 EFNB1 EFNB2 EGFL7 EHD4 EID1 EIF4G2 EIF4G3 ELK3 EMCN EML1 EMP1 EMP2 ENG ENPP2 ENTPD1 EPAS1 EPHB4 ERG ESAM ESM1 ETS1 ETS2 EVA1B EXOC3L1 EXOC3L2 F2R F2RL3 F8 FAM110D FAM167B FAM241A FAM43A FCHO2 FCN3 FDPS FERMT2 FEZ2 FGD5 FGFR1 FILIP1 FJX1 FKBP1A FKBP9 FLT1 FLT4 FMNL3 FN1 FNBP1L FNDC3B FOLH1 FSCN1 FSTL1 FXYD6 FZD4 GABRD GADD45G GALNT18 GARRE1 GAS2L1 GAS6 GASK1B GBP4 GFOD2 GIMAP1 GIMAP4 GIMAP5 GIMAP6 GIMAP7 GIMAP8 GINM1 GJA1 GJA4 GNA11 GNAI1 GNAI2 GNAQ GNAS GNB1 GNG10 GNG11 GOLIM4 GPR4 GPRC5B GPX8 GRAMD1A GRB10 GSN GTF2I GUK1 HACD3 HBEGF HDAC7 HDGFL3 HEBP1 HECW2 HEG1 HES1 HEY1 HHEX HIPK2 HLA-E HLX HOXD8 HOXD9 HPCAL1 HSP90B1 HSPA12B HSPB1 HSPG2 HTRA1 HYAL2 ICAM2 ID1 ID3 IER5L IFI27 IFI6 IFITM3 IGFBP3 IGFBP4 IGFBP5 IGFBP7 IL3RA IL6ST INHBB INSR IPO11 IRF2BPL ITGA1 ITGA2 ITGA5 ITGA6 ITGA8 ITGB1 ITGB5 ITIH5 ITM2B ITPRIP ITPRIPL2 IVNS1ABP JAG1 JAG2 JAM2 JAM3 JCAD JDP2 JMJD1C JUNB JUP KANK3 KBTBD2 KCNE3 KCNJ2 KCNK5 KCNN3 KDR KIAA1217 KIFC3 KLF10 KLF9 KLHL5 KTN1 LAMA4 LAMA5 LAMB1 LAMB2 LAMC1 LAPTM4B LAYN LBH LDB2 LEPROT LIFR LIMA1 LIMCH1 LIMS2 LMCD1 LMNA LMO2 LOXL2 LPAR6 LPP LRRC32 LRRC8A LUZP1 LXN MACF1 MAGI1 MALL MAP1B MAP3K11 MAP4 MAP4K4 MAPK3 MARCKS MARCKSL1 MAST4 MBNL2 MCAM MCF2L MECOM MEF2A MEF2C MEIS2 MGLL MGP MGST2 MGST3 MID1 MIDN MLEC MMP15 MMP2 MMRN2 MPDZ MPRIP MPZL1 MPZL2 MRPL17 MSN MSX1 MTSS1 MTUS1 MYCT1 MYL12B MYLIP MYO10 MYO1B MYO1C MYO6 NAA38 NAV1 NCKAP1 NCOA7 NDRG1 NDST1 NECTIN2 NEDD9 NES NETO2 NFIA NFIB NFIC NHERF2 NIBAN2 NID1 NID2 NOL4L NOSTRIN NOTCH1 NOTCH4 NOVA2 NPDC1 NPR1 NQO1 NRARP NRP1 NRP2 NTN4 NUAK1 OAZ2 OLFML2A OSBPL1A PALM2AKAP2 PALMD PAM PARP14 PBX1 PCDH12 PCDH17 PCGF2 PCMTD1 PDCL PDE2A PDE8A PDGFB PDGFD PDIA6 PDK4 PDLIM1 PEA15 PECAM1 PGM2L1 PHACTR2 PHC2 PHLDB1 PIEZO1 PIEZO2 PIK3C2A PIK3C2B PIK3R3 PINK1 PITPNC1 PKIG PKN1 PKP4 PLCB1 PLEC PLEKHA1 PLEKHG1 PLK2 PLPP1 PLPP3 PLS3 PLVAP PLXNA2 PLXND1 PNP PODXL PON2 PPFIBP1 PPM1F PPP1R13B PRCP PRDM1 PREX1 PREX2 PRKAR1A PRKD2 PROS1 PRRC2B PRSS23 PSMB5 PTK2 PTMS PTP4A3 PTPN12 PTPN14 PTPRB PTPRG PTPRK PTPRM PTTG1IP PXDC1 PXDN PXN QKI RAB11A RAB13 RAC1 RAI14 RAMP2 RAMP3 RAPGEF1 RAPGEF2 RAPGEF3 RAPGEF4 RAPGEF5 RASAL2 RASGRF2 RASGRP3 RASIP1 RBMS1 RBMS2 RBMS3 RBP7 RBPMS RCN1 RDX REEP3 RFK RFLNB RGCC RGL2 RGS3 RHOB RHOC RHOJ RILPL2 RIN2 RIPOR1 RNASE1 RND1 ROBO4 ROCK2 RPS6KA2 RRBP1 RTN4 S100A13 S100A16 S1PR1 SASH1 SCARB1 SCARF1 SEC14L1 SEC62 SELENON SELENOW SEMA3F SEMA4C SEMA6B SEPTIN10 SEPTIN2 SERINC1 SERINC3 SERPINB6 SERPINE1 SERPINH1 SERPINI1 SH2B3 SH2D3C SH3BP5 SH3GLB1 SHANK3 SHC1 SHE SHROOM4 SIPA1L2 SLC12A2 SLC2A3 SLC38A2 SLC44A2 SLC45A4 SLCO2A1 SLFN5 SLK SMAD1 SMAD6 SMOX SMTN SNAI1 SNCG SNED1 SNRK SNTB2 SOCS2 SOCS3 SORBS2 SOS1 SOX17 SOX18 SOX4 SOX7 SPARC SPARCL1 SPG7 SPRED1 SPRY1 SPRY4 SPTBN1 SRP14 STC1 STC2 STIM2 STING1 STOM SULF1 SULF2 SVIL SWAP70 SYNE2 SYNM SYNPO TACC1 TAMALIN TANC1 TAOK2 TAX1BP3 TBCD TCEAL4 TCEAL9 TCF4 TCF7L1 TCIM TEK TGFBR2 TGFBR3 TGM2 THBD THEM6 THSD7A THY1 TIE1 TIMP2 TIMP3 TIPE1 TJP1 TM4SF1 TM4SF18 TM9SF2 TMCC3 TMEM109 TMEM150C TMEM184B TMEM204 TMEM233 TMEM255B TMEM47 TMEM88 TMOD2 TMOD3 TMTC1 TNFAIP1 TNFRSF10D TNFRSF4 TNFSF10 TNS2 TP53I11 TRIL TRIOBP TSC22D1 TSPAN12 TSPAN13 TSPAN14 TSPAN15 TSPAN18 TSPAN7 TSPAN9 TTC28 TUBB6 UACA UBE2J1 UNC5B UTRN VAMP5 VASH1 VAT1 VEGFC VGLL4 VIM VWA1 VWF WARS1 WASF2 WASL WWTR1 XAF1 YES1 YPEL2 YWHAB YWHAE YWHAH ZBTB20 ZEB1 ZNF503 ZNF704
Column: 41421_2022_415_MOESM4_ESM.xlsx-Endothelium_VCAM1--gene
Caption: 15 cell types in the scRNA-seq dataset (Fig. 1b, c and Supplementary Tables S2, **S3**)  Supplementary Table S3

Genes (307): ACAP1 ADGRE5 AHSA1 AKNA APMAP APOBEC3C APOBEC3G ARAP2 ARGLU1 ARHGAP9 ARHGEF1 ARID4B ARPC5L ATP5F1E ATXN1 BACC1 BATF BAX BCAS2 BCL11B BCLAF1 BICDL1 BIRC3 BRD2 BTG1 BTG3 BUB3 C12orf57 C9orf78 CACYBP CALM1 CBLB CCDC141 CCDC167 CCL4 CCL4L2 CCL5 CCND2 CCSER2 CD2 CD27 CD3D CD3E CD3G CD52 CD6 CD69 CD7 CD70 CD82 CD84 CD8A CD8B CD96 CDC42SE2 CDKN1B CEMIP2 CHD2 CHD3 CHORDC1 CIB1 CITED2 CLDND1 CLEC2B CLEC2D CMC1 CMC2 CNN2 CNOT6L CORO1A CREM CRIP1 CRTAM CST7 CTLA4 CTSW CXCL13 CXCR3 CXCR4 CYCS CYLD CYTIP DDX24 DEDD2 DENND2D DGKZ DNAJA1 DNAJB1 DOK2 DRAP1 DTHD1 DUSP2 DUSP4 EIF4A2 ELF1 EMB EML4 ENC1 EOMES EPC1 ETS1 EVL EZR FAM177A1 FNBP1 FUS FYB1 G3BP2 GALM GATA3 GBP5 GCC2 GGA2 GIMAP4 GIMAP7 GPBP1 GPR174 GPSM3 GSPT1 GYPC GZMA GZMH GZMK GZMM H1-10 H1-2 H3-3B HCST HERPUD2 HLA-A HLA-B HLA-F HMGB2 HMGN1 HNRNPLL HSP90AA1 HSP90AB1 HSPA1B HSPA6 HSPA8 HSPD1 HSPE1 ICAM3 ICOS IDS IER5L IFNG IFRD1 IKZF3 IL10RA IL2RG IL32 ITGA4 ITGAL ITM2A ITM2C JUND KDM2A KLRK1 KMT2A KPNA2 LAG3 LAT LBH LCK LCP1 LEPROTL1 LIMD2 LIME1 LSP1 LYST MOB4 MSI2 MYCBP2 N4BP1 NAB1 NCOR2 NEU1 NKG7 NKTR NOP58 NSD3 NSMCE3 NUCLEOLIN OASL ODC1 OPTN ORAI1 OTULIN OXNAD1 P2RY10 PARK7 PAXX PDCD1 PFN1 PIK3R1 PLAAT4 PMAIP1 PNISR PNN PPP1R2 PPP2R5C PRKCH PRPF38B PRRC2C PSMB8 PSMB9 PSME1 PSTPIP1 PTGES3 PTPN22 PTPN7 PTPRC PTTG1 PYHIN1 RAB27A RAC2 RASAL3 RASGRP1 RBM25 RBM39 RCAN3 RESF1 RGCC RGS1 RHOH RNF19A RNF213 RPL28 RPL36AL RPS15A RPS26 RPS27 RPS29 RSRC2 RUNX3 SAMD3 SEPTIN1 SEPTIN7 SF1 SF3B1 SF3B5 SH2D1A SH2D2A SH3BGRL3 SH3KBP1 SIRPG SIT1 SKAP1 SLA SLC38A1 SLF1 SNAP47 SOCS1 SOD1 SON SPN SPOCK2 SPTAN1 SRRM1 SRSF2 SRSF5 SRSF7 STK17A STK17B STK4 SUB1 TAF7 TAGAP TANK TBC1D10C TBCC TC2N TENT5C TERF2IP THEMIS TIGIT TMA7 TMSB4X TNFAIP3 TNFRSF9 TNFSF9 TOX TRA2B TRAF3IP3 TRAF5 TRAT1 TRIM22 TRMT112 TSC22D3 TSPYL2 TTN TUBA1A TUBA4A UBB UBC UBE2S VAMP2 VCAM1 WHRN WIPF1 WNK1 XCL1 XCL2 YPEL5 YWHAZ ZNF331
Column: 41421_2022_415_MOESM4_ESM.xlsx-CD8_T_cell-gene
Caption: 15 cell types in the scRNA-seq dataset (Fig. 1b, c and Supplementary Tables S2, **S3**)  Supplementary Table S3

Genes (895): A2M A4GALT AAMDC ABCC9 ABI2 ABTB1 ACADVL ACAN ACTA2 ACTG1 ACTN1 ACTN4 ACYP1 ADAMTS1 ADAMTS4 ADAMTS9 ADAP2 ADCY3 ADCY6 ADD1 ADGRA2 ADGRF5 ADH5 ADI1 ADIRF ADISSP ADRA1B AEBP1 AFAP1L2 AGAP1 AGT AGTR1 AHCYL1 AIG1 AK1 AKAP12 AKT3 ALKBH7 ANGPT1 ANGPT2 ANKRD10 ANO1 ANTXR1 ANXA6 AOC3 AOPEP AP2M1 APBB2 APOLD1 APP ARF4 ARHGAP1 ARHGAP10 ARHGAP29 ARHGAP42 ARHGEF12 ARHGEF17 ARHGEF25 ARHGEF7 ARID5B ARL1 ARL2 ARL3 ARMCX3 ARPC1A ARPC5 ASAP1 ASAP2 ASPN ATF3 ATG101 ATN1 ATP1B2 ATP2A2 ATP5F1B ATP5F1D ATP5MC1 ATP5MC3 ATP6AP2 AVPR1A AXL B3GNT2 BAD BANF1 BBX BCAM BCAP29 BCAR1 BEX3 BGN BMP1 BSG BST2 C11orf96 C12orf57 C1QTNF1 C1R C1S C1orf122 C1orf54 C2CD2 C5orf24 CACNA1C CACNA1H CACNA2D1 CALD1 CALHM2 CALM2 CALU CAMK1 CAMK2N1 CAMTA1 CASQ2 CAV1 CAV2 CAVIN1 CAVIN3 CBR1 CBX6 CCDC102B CCDC3 CCDC80 CCL2 CCL8 CCN1 CCN2 CCND1 CCND2 CCPG1 CCR10 CD151 CD248 CD276 CD36 CD46 CD59 CD63 CD81 CD9 CDC42BPA CDC42EP1 CDC42EP4 CDC50A CDH11 CDH6 CDK2AP1 CFAP36 CFH CFL2 CHCHD10 CHD9 CHMP3 CHMP5 CHN1 CHRD CHSY1 CHURC1 CLEC11A CLIC4 CLMN CLTA CNN1 CNN3 CNOT12 COBLL1 COL12A1 COL14A1 COL18A1 COL1A1 COL1A2 COL3A1 COL4A1 COL4A2 COL5A1 COL5A2 COL5A3 COL6A1 COL6A2 COL6A3 COL8A1 COMT COPS6 COPZ2 COX4I2 COX6A1 COX7A1 COX7A2 COXFA4L2 CPE CPM CPQ CRIM1 CRIP1 CRIP2 CRISPLD2 CRTAP CSNK1E CSPG4 CSRP1 CSRP2 CST3 CTBP2 CTDSPL CTNNA1 CTSF CTSK CTTN CYB5R3 CYBRD1 CYGB CYP7B1 CYSTM1 CZIB DAAM2 DACT3 DAG1 DBNDD2 DCBLD2 DCTN2 DDAH2 DDR2 DENND2A DENND2B DGKH DKK3 DLC1 DLGAP4 DMD DMPK DNAJB4 DST DSTN DTX3 DUSP14 DUT DYNC1I2 DYNC1LI2 DYNLL1 DYNLRB1 DYNLT3 EBF1 EBF2 ECE1 ECM1 ECM2 ECRG4 EDIL3 EDNRA EDNRB EEA1 EFEMP2 EFHD1 EGR1 EGR3 EHD2 EID1 ELN ELOB EMC2 EMILIN1 EMP2 ENAH ENPEP EPAS1 EPB41L1 EPB41L2 EPHX1 EPN2 EPS8 ERH ERLEC1 ESAM ESD EVA1B F2R FABP4 FADS3 FAM114A1 FAM13C FAM162B FAM241A FAM3C FARP1 FAT1 FBLIM1 FBLN1 FBN1 FBXO32 FERMT2 FEZ1 FHL1 FHL2 FHL5 FILIP1 FILIP1L FIS1 FJX1 FKBP10 FKBP4 FKBP8 FLNA FLYWCH2 FMO3 FN1 FOS FOSB FOXC1 FOXC2 FOXS1 FRMD3 FRMD4A FRY FRZB FSTL1 FXYD1 FXYD6 GABARAPL2 GADD45A GADD45B GADD45GIP1 GAMT GAS6 GBP2 GDF11 GEM GGT5 GINM1 GJA4 GJC1 GLG1 GLRX5 GNA11 GNAI1 GNAS GNB4 GNG12 GOLIM4 GP1BB GPR176 GPR20 GPR4 GPRC5C GPX3 GPX8 GRK5 GSN GSTM3 GUCY1A1 GUCY1A2 GUCY1B1 H1-0 H2AJ HCFC1R1 HDLBP HES1 HES4 HES5 HEY2 HEYL HGF HIC1 HIGD1A HIGD1B HIP1 HMGB1 HOOK3 HOXA5 HOXB2 HOXC10 HOXC6 HOXC9 HOXD11 HRC HSBP1 HSP90B1 HSPA2 HSPB1 HSPB2 HSPB8 HTR1F HTRA1 HYI ID1 ID3 ID4 IER5L IFI27 IFI27L2 IFI6 IFIT2 IFIT3 IFITM1 IFITM2 IFITM3 IGFBP2 IGFBP4 IGFBP5 IGFBP6 IGFBP7 IL1R1 IL6ST ILK INAFM1 INF2 ING1 INHBA INPP4B IRAG1 ISCU ISG15 ISYNA1 ITGA1 ITGA3 ITGA7 ITGAV ITGB1 ITGB1BP1 ITGB5 ITGBL1 ITM2B ITM2C ITPRIPL2 JAG1 JUN JUNB KANK2 KAZN KCNAB1 KCNE4 KCNJ8 KCNMB1 KCNS3 KHDRBS3 KIAA0040 KIRREL1 KITLG KLF9 KLHDC8B KLHL23 KNOP1 KRT18 KTN1 LAMA4 LAMA5 LAMB2 LAMC1 LAMC3 LAPTM4A LAPTM4B LBH LEPROT LGALS1 LGALS3BP LGALSL LGI4 LHFPL6 LIMA1 LIMS1 LINGO1 LMNA LMOD1 LPL LPP LRP1 LRRC10B LRRC17 LRRC32 LTBP1 LTBP3 LURAP1L LZTS1 LZTS2 MACF1 MAGED2 MAML2 MAP1A MAP1B MAP1LC3A MAP2 MAP3K20 MAP3K7CL MAP4 MAP9 MARCKSL1 MARVELD1 MCAM MCFD2 MCRIP1 MDH1 MDK MEF2B MEF2C MEIS2 METRN MFGE8 MGLL MGP MGST3 MICAL2 MICOS13 MICU3 MLF2 MMP11 MOCS1 MPG MPRIP MRFAP1 MRPL32 MRPL51 MSRB3 MT-ATP8 MT-ND4L MT1E MT1M MT2A MTUS1 MUSTN1 MXRA7 MXRA8 MYC MYH11 MYH9 MYL6 MYL9 MYLK MYO1B MYO1C MYO1D MYOF NAB1 NBEAL1 NBL1 NCK2 NCKAP1 NDN NDRG2 NDUFA13 NDUFAB1 NDUFB10 NDUFB4 NDUFB7 NDUFS2 NDUFS4 NECTIN2 NENF NES NEURL1B NEXN NFASC NFATC4 NFE2L1 NFIA NFIB NFIC NFIX NGF NGFR NGRN NID1 NMD3 NME2 NME3 NME4 NOTCH3 NPTN NR2F1 NR2F2 NR2F6 NR4A1 NRARP NRGN NRIP2 NRP1 NT5C3B NT5DC2 NTN4 NTRK2 NUCKS1 NUDT4 NUPR1 NUTF2 OAF OAZ2 OLFML1 OLFML2A OLFML2B OPTN OR51E1 OSBPL1A OSBPL9 OSTC PACSIN2 PALLD PALM2AKAP2 PARD6G PARM1 PARVA PAWR PCOLCE PDE1A PDE3A PDE5A PDGFA PDGFB PDGFRB PDLIM1 PDLIM2 PDLIM3 PDLIM5 PDLIM7 PDS5B PEAK1 PEAR1 PEBP1 PELO PGF PGRMC1 PHACTR2 PHC2 PHLDA1 PHLDA2 PHLDA3 PHLDB2 PHPT1 PITPNB PKIG PLAC9 PLAT PLCE1 PLCL1 PLEKHA4 PLEKHH3 PLK2 PLN PLS3 PLXDC1 PLXNB2 PMEPA1 PMP22 PNMA1 POLR2F POPDC2 POSTN PPFIBP1 PPIA PPIB PPIC PPP1R12A PPP1R12B PPP1R14A PPP2CB PRDX2 PRDX5 PRKAR1A PRKG1 PRRX1 PRRX2 PRSS23 PRXL2A PSMB5 PSMC3 PTEN PTGIR PTK2 PTMA PTMS PTN PTP4A3 PTPN12 PTPRG PTPRK PURA PXDN RAB11B RAB13 RAB2A RAB31 RAB34 RABAC1 RABGAP1 RAC1 RALBP1 RASAL2 RASD1 RASD2 RASGRP2 RASL11A RASL12 RBFOX2 RBMS3 RBP1 RBPMS RBPMS2 RCAN2 RCN1 RCN2 RCN3 REEP3 REM1 RERG RERGL REXO2 RGL3 RGS16 RGS5 RHBDF1 RHOB RHOC RHOQ RNASEH2C RND3 RNF152 RNH1 ROCK1 ROCK2 RPS27L RRAD RRAS RRBP1 RSF1 RSU1 RTL8A RTL8C RUNX1 RUNX1T1 RWDD1 S1PR3 SBDS SCARB2 SCN4B SCPEP1 SDC2 SEC31A SELENBP1 SELENOM SELENOW SEM1 SEMA5A SEMA5B SEPTIN10 SEPTIN11 SEPTIN2 SEPTIN4 SEPTIN7 SERPINB6 SERPINE1 SERPINE2 SERPINF1 SERPING1 SERPINH1 SERPINI1 SERTAD1 SERTAD3 SGCA SGCB SGCE SGIP1 SH3BGRL SH3PXD2A SH3RF1 SKP1 SLC12A2 SLC25A3 SLC38A11 SLC7A2 SLC8A1 SLCO3A1 SLIT3 SMAD5 SMARCA1 SMARCB1 SMARCD3 SMIM10 SMOC2 SMTN SNAI1 SNCG SNRK SOCS2 SOCS3 SOCS5 SOD3 SORBS2 SORBS3 SORT1 SOX4 SPARC SPARCL1 SPATS2L SPECC1 SPRY4 SPTBN1 SPTSSA SSBP2 SSPN SSTR2 ST6GALNAC6 STARD13 STEAP4 STOM SUCNR1 SULF1 SUMO2 SYDE1 SYNE2 SYNM SYNPO2 SYTL2 TAGLN TAX1BP3 TBC1D1 TBX2 TBX3 TCAF1 TCEA2 TCEAL3 TCEAL4 TCEAL9 TCF4 TEAD1 TENT5A TFPI TGFB1I1 THBS2 THRA THY1 TIMP1 TIMP2 TIMP3 TINAGL1 TJP1 TLE1 TLN1 TMEM14C TMEM165 TMEM204 TMEM230 TMEM38B TMEM47 TMEM59 TMEM74B TMEM98 TMTC1 TNFRSF12A TNFRSF1A TNFSF12 TNS1 TNS2 TNS3 TOB1 TPM1 TPM2 TPM4 TPPP3 TRIB2 TRIP6 TSC22D1 TSPAN3 TUBA1A TUBA1B TUBB TUBB4B TUSC1 TUSC3 TWSG1 UACA UBA2 UBE2E2 UGCG UTRN VASN VCL VGLL4 VIM VPS28 VSTM4 WASF2 WASL WFDC1 WNT6 WTIP YAP1 YIF1A YWHAQ ZBTB20 ZEB1 ZFHX3 ZFP36L1 ZMAT3 ZMIZ1 ZNF428 ZNF503 ZNF580 ZNF618 ZNHIT1
Column: 41421_2022_415_MOESM4_ESM.xlsx-Mesangial_cell-gene
Caption: 15 cell types in the scRNA-seq dataset (Fig. 1b, c and Supplementary Tables S2, **S3**)  Supplementary Table S3

Paper: PMC9296597 (part 1 of 3)
